Paper: PMC7982650 (part 28 of 45)
Source: Rummagene, which extracts columns of genes from supplementary tables. Genes are given as human symbols even where the study used another organism, and not in the table's order.

Column: Data_Sheet_2.xlsx-Table_S7-Unnamed_3
Caption: (Ishigaki et al., 2020). The details of the two GWAS data are provided in **Supplementary Table 1**  Click here for additional data file
Genes (2021): ABAT, ABCA10, ABCA3, ABCA5, ABCA7, ABCA9, ABCB9, ABCC8, ABCD2, ABCG4, ABCG8, ABHD18, ABHD8, ABLIM1, ABLIM2, ABLIM3, ABO, ABTB3, ACHE, ACOT12, ACOT7, ACTL6B, ACTN1, ACTR3B, ACTR3C, ACVR1B, ACVR2A, ADAM11, ADAM22, ADAM23, ADAM29, ADAM32, ADAMTS10, ADAMTS13, ADAMTS19, ADAMTS2, ADAMTSL1, ADARB1, ADCY1, ADCY10, ADCY6, ADCY8, ADCY9, ADCYAP1, ADCYAP1R1, ADD2, ADGRA1, ADGRB1, ADGRB2, ADGRB3, ADGRL1, ADGRL2, ADGRL3, ADGRV1, ADPRHL1, ADRA1A, AFF3, AGAP2, AGBL4, AHI1, AKAP12, AKR1C2, AKR1E2, ALDH18A1, ALDH1L2, ALDH5A1, ALK, ALPK3, ALS2, ALS2CL, AMER3, AMH, AMIGO1, AMIGO2, AMOTL1, AMPD2, AMPH, AMY2B, ANAPC10, ANGPT1, ANGPTL1, ANK1, ANK2, ANK3, ANKDD1A, ANKMY2, ANKRD16, ANKRD18B, ANKRD26, ANKRD29, ANKRD30B, ANKRD30BL, ANKRD34B, ANKRD35, ANKRD36, ANKRD36B, ANKRD36C, ANKRD42, ANKRD46, ANKRD50, ANKRD55, ANKRD6, ANKRD7, ANKS1B, ANKS6, ANO3, ANO5, ANTXR1, ANXA6, AP1G2, AP1S3, AP3B2, AP3M2, APBA1, ARHGAP18, ARHGAP20, ARHGAP44, ARHGDIG, ARHGEF11, ARHGEF12, ARHGEF16, ARHGEF17, ARHGEF25, ARHGEF28, ARHGEF33, ARK2C, ARL4C, ARL6, ARMC2, ARMC9, ARPP21, ARSG, ARVCF, ASAH2B, ASIC1, ASIC2, ASNS, ASPHD2, ASS1, ASTN1, ASXL3, ATAD2, ATCAY, ATF7IP2, ATG9B, ATP13A2, ATP23, ATP2B1, ATP2B2, ATP5F1A, ATP5IF1, ATP6V0E2, ATP6V1A, ATP6V1B2, ATP7B, ATP8A2, ATP8B2, ATRNL1, ATXN7L3, B3GALNT1, B3GALT1, B3GALT5, B3GAT2, B4GALNT1, B4GALNT3, B4GALT6, BAAT, BAG4, BAIAP2, BAIAP3, BARHL1, BASP1, BBS7, BCAS4, BCAT1, BCL11A, BCL11B, BDH1, BDNF, BEAN1, BEGAIN, BEND4, BEND6, BICC1, BICD1, BICDL1, BLCAP, BLTP3B, BMAL2, BMPER, BMPR2, BPHL, BRD3OS, BRINP1, BRINP2, BRINP3, BRSK2, BSN, BTBD10, C11orf87, C1orf159, C1orf21, C1orf216, C2CD5, C2orf15, C2orf80, C4orf50, C5orf34, C6orf136, C8orf34, CA10, CA13, CA3, CABP1, CACHD1, CACNA1A, CACNA1B, CACNA1C, CACNA1D, CACNA1E, CACNA1G, CACNA1I, CACNA2D2, CACNA2D3, CACNB1, CACNB2, CACNB3, CACNB4, CACNG2, CACNG3, CACNG4, CACNG7, CACNG8, CADM3, CADPS, CALB1, CALB2, CALM3, CALY, CAMK1, CAMK1D, CAMK1G, CAMK2A, CAMK2B, CAMK2G, CAMK2N2, CAMK4, CAMKK1, CAMKV, CAMSAP3, CAMTA1, CAMTA2, CAND2, CAP2, CAPN5, CAPRIN2, CARMIL2, CARMIL3, CASKIN1, CATSPER2, CBFA2T3, CBLN2, CBLN4, CC2D1A, CCDC110, CCDC136, CCDC138, CCDC148, CCDC171, CCDC178, CCDC180, CCDC181, CCDC184, CCDC186, CCDC24, CCDC3, CCDC30, CCDC34, CCDC57, CCDC74A, CCDC85A, CCDC92, CCK, CCNC, CCNF, CCSER1, CD200, CD247, CD276, CD83, CD8A, CDC25B, CDC7, CDH10, CDH12, CDH13, CDH18, CDH22, CDH4, CDH6, CDH7, CDH8, CDH9, CDIP1, CDK14, CDK5, CDK5R1, CDK5R2, CDKL2, CDO1, CDON, CDS1, CEACAM19, CELF3, CELF4, CELF5, CELF6, CELSR3, CEND1, CENPV, CEP112, CEP120, CEP126, CEP15, CEP170B, CEP19, CEP250, CEP295, CEP43, CEP76, CERS5, CERS6, CFAP119, CFAP161, CFAP221, CFAP36, CFAP46, CFAP61, CFAP69, CFAP70, CFAP91, CFAP92, CFAP96, CFC1, CGREF1, CHAC1, CHCHD6, CHD3, CHD5, CHGA, CHGB, CHL1, CHN1, CHRM2, CHRM3, CHRNA4, CHRNA7, CHRNB2, CHSY3, CIB4, CIBAR1, CISD1, CIT, CKAP2, CKMT1A, CKMT1B, CLDN12, CLDN16, CLEC2L, CLGN, CLIP3, CLSTN2, CLSTN3, CLTB, CLUL1, CLVS1, CLVS2, CNGB1, CNIH2, CNIH3, CNNM1, CNR1, CNRIP1, CNTFR, CNTN1, CNTN3, CNTN4, CNTN5, CNTN6, CNTNAP1, CNTNAP2, CNTNAP3B, CNTNAP5, COCH, COG6, COL25A1, COL26A1, COL28A1, COL6A1, COL7A1, COLQ, COPG2, COQ3, COQ8A, CORO2A, CORO6, COX7A2L, CPAP, CPE, CPLX1, CPLX2, CPNE4, CPNE5, CPNE6, CPNE7, CPNE9, CPO, CPT1C, CRABP1, CRACD, CREG2, CRHR2, CRMP1, CRPPA, CSDC2, CSMD1, CSMD2, CSMD3, CSPG5, CSRNP2, CSRNP3, CTNNA2, CTNNAL1, CTXN1, CTXN3, CUBN, CUX2, CX3CL1, CXXC4, CYB561, CYFIP2, CYGB, CYP2E1, CYP2U1, CYP46A1, CYP4X1, CYP4Z1, CYRIA, DAAM1, DAB1, DAGLA, DAPK1, DBN1, DBNDD1, DCC, DCDC1, DCHS2, DCLK1, DCLK2, DDAH1, DDX24, DDX25, DDX51, DENND1B, DENND5B, DENND6B, DGKB, DGKE, DGKH, DGKI, DGKQ, DHRS13, DHX57, DIAPH1, DIPK1B, DIRAS1, DIRAS3, DISP2, DKK2, DKK3, DLG4, DLGAP1, DLGAP2, DLGAP3, DLGAP4, DMKN, DMTN, DMXL2, DNAAF11, DNAAF4, DNAH14, DNAH6, DNAI1, DNAI4, DNAI7, DNAJA4, DNAJC12, DNAJC24, DNAJC5G, DNAL1, DNM1, DNMBP, DOC2A, DOC2B, DOCK3, DOK4, DOK5, DOK6, DOP1B, DPCD, DPF1, DPP10, DPY19L2, DPYS, DPYSL3, DRC11, DRC4, DRD2, DSCAM, DTWD1, DTWD2, DTX1, DUSP26, DUSP8, DYNC1I1, DYNC2H1, DYNC2I1, DYNLT5, DZANK1, DZIP1, DZIP3, EBF2, EBF3, EEF1A2, EEF2K, EEIG2, EFCAB5, EFCAB6, EFCAB7, EFNA3, EFNA5, EFNB3, EHD3, EIF2AK2, EIF4E1B, EIF4E3, EIPR1, ELAPOR1, ELAVL2, ELAVL4, ELFN2, ELMOD1, ELOVL4, ELP1, EMB, EME2, EML5, EML6, ENC1, ENO2, ENPP3, ENTPD3, ENTREP2, EPB41, EPB41L4B, EPB41L5, EPDR1, EPHA10, EPHA3, EPHA4, EPHA5, EPHA6, EPHA7, EPHA8, EPHB1, EPHB6, EPHX4, EPS8L2, ERC1, ERC2, ERICH3, ERICH5, ESR2, ESYT2, ESYT3, ETFRF1, EVL, EXD2, EXOSC7, EXTL2, FADS6, FAIM2, FAM110B, FAM117B, FAM135B, FAM151B, FAM153A, FAM163A, FAM169A, FAM171A2, FAM174A, FAM184A, FAM216A, FAM227A, FAM234B, FAM241B, FAM43B, FAM78B, FAM81A, FANK1, FAR2, FARSB, FASTKD1, FASTKD2, FAT3, FAXC, FBLL1, FBLN7, FBN2, FBXL16, FBXL17, FBXL19, FBXL2, FBXO16, FBXO22, FBXO27, FBXO36, FBXO41, FBXO44, FER1L5, FGF12, FGF14, FGF17, FGF9, FHDC1, FHOD3, FKBP1B, FKBP3, FLRT2, FLRT3, FLT3, FLVCR1, FLYWCH2, FMN2, FNBP1L, FNDC10, FNDC4, FNDC5, FNDC9, FOCAD, FRAS1, FREM1, FRMD3, FRMD4A, FRRS1L, FRY, FSD1, FSD1L, FSIP1, FSTL4, FSTL5, FXYD7, FZD3, G3BP2, GABBR1, GABBR2, GABRA1, GABRA2, GABRA4, GABRA5, GABRA6, GABRB1, GABRB2, GABRB3, GABRG1, GABRG2, GABRG3, GAD1, GAD2, GALNT11, GALNT12, GALNT13, GALNT14, GALNT16, GALNT17, GALNT8, GALNT9, GALNTL6, GAP43, GAS2, GAS6, GATA3, GCLM, GDAP1L1, GDPD1, GFOD1, GFOD2, GFRA2, GGA2, GGH, GGT7, GHITM, GHR, GIPC2, GLB1L3, GLIPR1, GLIS1, GLRA1, GLRA3, GLRB, GLS2, GLT1D1, GLYATL2, GNAL, GNAS, GNB3, GNB5, GNG2, GNG3, GNG4, GOLGA7B, GOLGA8A, GOLGA8B, GOLM1, GOLT1A, GOT1, GP6, GPALPP1, GPC1, GPC6, GPHRA, GPHRB, GPLD1, GPM6A, GPR12, GPR137C, GPR139, GPR149, GPR155, GPR158, GPR162, GPR176, GPR180, GPR19, GPR22, GPR61, GPR63, GPR85, GPRIN1, GPRIN3, GPX3, GRAMD1B, GRB14, GREB1, GREM2, GRHL1, GRIA1, GRIA2, GRIA4, GRID2, GRIK1, GRIK2, GRIK3, GRIK5, GRIN1, GRIN2A, GRIN2B, GRIN2D, GRIN3A, GRIP1, GRIP2, GRK4, GRK5, GRM1, GRM2, GRM4, GRM5, GRM7, GRM8, GSE1, GSG1L, GSTA4, GSTM3, GTF2A1, GUCY1A1, GUCY1A2, GUCY1B1, GULP1, HABP4, HAP1, HAPLN4, HCN1, HCN3, HCN4, HCRTR2, HDAC10, HDAC3, HEATR4, HECTD2, HECW1, HFM1, HHIPL1, HIC2, HIVEP2, HK1, HLF, HMCN2, HMGCLL1, HMGCR, HMGCS1, HOMER1, HOMER2, HOOK1, HOOK2, HPCA, HPCAL1, HPCAL4, HPGD, HRH3, HS3ST2, HS3ST4, HS6ST3, HSDL1, HSF4, HSPA12A, HSPA13, HSPA4L, HTR1E, HTR2A, HTR4, HTR5A, HTR7, HUNK, HYCC2, HYLS1, ICA1, ICA1L, IDH3A, IFT140, IFT38, IFT54, IFT56, IFT81, IFTAP, IGDCC3, IGDCC4, IGFBPL1, IGLON5, IGSF3, IGSF9B, IL34, ILDR2, IMPACT, IMPDH1, IMPG2, INA, INPP4A, INPP4B, INPP5F, INPP5J, INSYN1, INSYN2B, IQCE, IQSEC3, IQUB, IRAK1BP1, IRS1, ITGA3, JAG2, JAKMIP1, JHY, JPH3, JPH4, JPT1, KALRN, KATNB1, KAZN, KBTBD6, KCNA1, KCNA2, KCNA3, KCNA4, KCNAB1, KCNAB2, KCNAB3, KCNB1, KCNB2, KCNC1, KCNC2, KCNC3, KCNC4, KCND2, KCND3, KCNH1, KCNH2, KCNH5, KCNH6, KCNH7, KCNIP2, KCNIP4, KCNJ3, KCNJ6, KCNK10, KCNK2, KCNK3, KCNK9, KCNN2, KCNQ2, KCNQ3, KCNQ5, KCNT1, KCNT2, KCTD1, KCTD16, KDM1A, KDM6B, KHDC1, KHDRBS2, KIAA0319, KIAA0513, KIAA0753, KIAA0825, KIAA1217, KIAA1549, KIAA1549L, KIAA1586, KIAA1671, KIF21A, KIF21B, KIF26B, KIF3A, KIF3B, KIF3C, KIF5A, KIFAP3, KIFC2, KIRREL1, KISS1R, KLC2, KLF12, KLHDC8A, KLHL1, KLHL20, KLHL23, KLHL29, KLHL35, KLHL7, KLK10, KNDC1, KRT222, KRTAP5-11, KSR2, KY, KYAT1, L2HGDH, L3MBTL3, LAMA3, LAMB1, LAMC1, LARP1B, LASP1NB, LBH, LCLAT1, LDB2, LEF1, LGI1, LGI2, LHFPL3, LHFPL4, LHFPL5, LHX2, LHX5, LHX9, LIMK1, LIN28B, LIN7A, LINGO1, LINGO2, LMAN2L, LMLN, LMO7, LMTK2, LMTK3, LNP1, LNX1, LONRF1, LONRF2, LPA, LPCAT1, LPCAT4, LRATD1, LRFN1, LRFN2, LRFN5, LRP12, LRP3, LRP8, LRRC34, LRRC36, LRRC3B, LRRC4, LRRC49, LRRC4C, LRRC55, LRRC61, LRRC7, LRRC9, LRRFIP1, LRRN2, LRRN3, LRRTM1, LRRTM2, LRRTM3, LRRTM4, LRTM2, LSAMP, LSM11, LTBP4, LUZP1, LUZP2, LY6H, LYPD6B, LYPLA1, LYSMD2, LZTS3, MAB21L1, MAB21L2, MACROD2, MACROH2A2, MAGEL2, MAGI3, MAL2, MANEAL, MAP1B, MAP2, MAP3K13, MAP3K21, MAP3K9, MAP6, MAP9, MAPK11, MAPK8IP2, MAPK9, MAPRE3, MARK1, MARK4, MAST1, MATCAP2, MATK, MBOAT7, MCF2L2, MCTP1, MDGA2, MDH1, ME1, ME3, MED12L, MEGF8, MEIS3, MEST, METTL24, METTL6, MFSD8, MGAT3, MGAT4C, MGAT5B, MIA3, MICAL2, MIGA2, MINAR1, MIPOL1, MLF1, MLLT11, MLXIPL, MMP16, MMP17, MMP24, MOAP1, MOK, MORN4, MOSMO, MOV10L1, MPHOSPH6, MPHOSPH9, MPP7, MPPED2, MRAP2, MROH1, MRTFB, MSRB3, MSS51, MTCL1, MTCL3, MTFMT, MTUS2, MX1, MYEF2, MYH10, MYL6B, MYO15A, MYO16, MYO3B, MYRIP, MYT1, MYT1L, MZT1, N4BP2, N4BP2L1, NAALAD2, NAE1, NAGPA, NALF1, NANOS3, NAP1L5, NAPB, NAT10, NAT14, NAV3, NBEA, NBL1, NCAN, NCAPG, NCDN, NCEH1, NCR3LG1, NCS1, NDN, NDRG3, NDRG4, NDST3, NDST4, NDUFA5, NDUFAF5, NDUFAF7, NEBL, NECAB2, NECAB3, NEFH, NEFM, NEGR1, NEIL1, NEK10, NEK4, NELFA, NELL1, NELL2, NETO1, NETO2, NEURL1, NGB, NGEF, NHSL3, NIM1K, NINL, NIPAL1, NIPAL2, NIPSNAP1, NIPSNAP3B, NKAIN3, NKIRAS1, NLGN1, NLGN2, NLRP1, NMD3, NME5, NME7, NMNAT2, NMNAT3, NMT2, NNAT, NOL4, NOPCHAP1, NOS1, NOVA1, NOVA2, NOXA1, NPAS1, NPHP1, NPIPA1, NPM2, NPR2, NPTN, NPTX1, NPTXR, NPY1R, NQO2, NRCAM, NREP, NRG1, NRG2, NRG3, NRG4, NRGN, NRIP3, NRN1, NRP1, NRSN1, NRSN2, NRXN1, NRXN2, NSF, NSG1, NSG2, NT5DC3, NTNG1, NTRK2, NTRK3, NUCB2, NUDT3, NUP210, NUP93, NWD2, NXNL2, NXPH1, NYAP1, NYAP2, NYNRIN, OBSCN, OBSL1, OCA2, OCIAD2, ODAD4, ODF2L, OGDHL, OLFM1, OLFM2, OLFM3, ONECUT2, OPCML, OPRK1, OPRL1, OPRM1, ORAI2, ORC3, OSBPL10, OSBPL6, OSBPL8, OSCP1, OTOF, OTUD3, OVCH1, OVGP1, OXR1, P3H3, P3H4, P4HA2, PACRG, PACSIN1, PAK1, PAK5, PALLD, PALM2AKAP2, PAM, PANK1, PANX2, PAPPA, PAQR9, PARD6G, PARM1, PARP8, PARVA, PASK, PATJ, PAX7, PBX1, PBX4, PCDH10, PCDH15, PCDH7, PCLO, PCNT, PCNX2, PCP4, PCP4L1, PCSK2, PCYOX1, PDCD7, PDE10A, PDE1B, PDE2A, PDE3B, PDE4A, PDE4D, PDE8B, PDGFD, PDHX, PDP1, PDXK, PDZD7, PECR, PEG10, PELI3, PENK, PEX3, PEX5, PFKM, PGAP1, PGAP4, PGBD1, PGM2L1, PGP, PHACTR1, PHC1, PHLPP2, PHTF1, PHYHIP, PIANP, PID1, PIGQ, PIGZ, PIK3R3, PIN1, PIP5K1B, PISD, PITPNA, PITPNM1, PITPNM3, PKD1, PKIA, PKIG, PKNOX2, PLA2R1, PLAGL1, PLCB1, PLCB4, PLCD4, PLCH1, PLCL2, PLCXD2, PLCXD3, PLD3, PLEC, PLEKHA5, PLEKHA6, PLEKHD1, PLEKHG5, PLGLB1, PLK2, PLPPR3, PLPPR4, PLPPR5, PLS1, PLXDC1, PLXNA1, PLXNA2, PLXNA4, PLXNC1, PNMA1, PNMA2, PNMA8A, PODXL2, POLE, POLN, POMT1, POP1, POU2F2, POU4F1, POU4F2, PPARG, PPARGC1A, PPARGC1B, PPFIA2, PPFIA3, PPFIA4, PPIP5K1, PPIP5K2, PPM1E, PPM1L, PPP1R13B, PPP1R14C, PPP1R2, PPP2R1A, PPP2R2C, PPP2R5D, PPP3CA, PPP4R4, PRB2, PREPL, PRH1, PRICKLE1, PRICKLE2, PRKAA2, PRKACA, PRKAG2, PRKAR1B, PRKAR2B, PRKCB, PRKCG, PRKCI, PRKG1, PRKG2, PRLR, PRMT8, PRMT9, PRPF19, PRR16, PRRT1, PRRT3, PRRT4, PRSS12, PRSS3, PRXL2B, PSD, PSMA1, PSMG2, PTCH2, PTCHD4, PTDSS1, PTGER3, PTGFRN, PTGIS, PTGR1, PTK7, PTPN20, PTPN5, PTPRB, PTPRG, PTPRM, PTPRN, PTPRN2, PTPRO, PTPRR, PTPRT, PTPRU, PURG, PUS7L, PXDNL, PXYLP1, PYGO1, QPCT, QRFPR, QRICH2, RAB11FIP1, RAB11FIP5, RAB15, RAB26, RAB27B, RAB37, RAB39A, RAB3A, RAB3B, RAB3C, RAB6B, RAC3, RAD51AP2, RAD9A, RADIL, RALGPS2, RALYL, RANBP17, RAP1GAP, RAP1GAP2, RAPGEF4, RAPGEFL1, RARB, RASGEF1A, RASGRP2, RAVER2, RBBP8, RBFOX1, RBFOX2, RBFOX3, RBKS, RBM20, RBMS3, RBP4, RDH13, REDIC1, REEP1, REEP2, RELL2, RERG, RET, RFK, RFLNA, RFPL2, RFX1, RFX8, RGPD1, RGS11, RGS17, RGS20, RGS4, RGS6, RGS7, RGS7BP, RGS8, RGS9, RHBDD2, RHBDL1, RHOF, RIC3, RIMBP2, RIMKLA, RIMS1, RIMS2, RIMS3, RIMS4, RIPOR1, RIPOR2, RIT2, RND1, RNF11, RNF112, RNF150, RNF157, RNF175, RNF180, RNF207, RNF208, RNFT2, RNLS, ROBO1, ROBO2, RORA, RPGRIP1L, RPH3A, RPH3AL, RRAS2, RRP12, RSAD2, RSPH3, RSPO4, RTF1, RTN1, RTN2, RTN3, RTN4RL1, RUNDC3A, RUNDC3B, RUNX1T1, RUSC1, RWDD2A, RYR2, SAMD10, SAMD11, SAMD14, SAMD3, SAMD5, SAMTOR, SANBR, SARM1, SAXO2, SBK1, SCAI, SCAMP5, SCAND3, SCG2, SCG3, SCG5, SCMH1, SCML4, SCN1A, SCN2A, SCN2B, SCN3A, SCN3B, SCN4B, SCN7A, SCN8A, SCN9A, SCUBE2, SDK2, SDR16C5, SEMA4A, SEMA4F, SEMA4G, SEMA6B, SEMA6C, SEMA6D, SERP2, SERTM1, SESN3, SEZ6, SEZ6L, SEZ6L2, SFI1, SGCZ, SGPP2, SGSM1, SGSM2, SGTB, SH2D5, SH3BGRL2, SH3GL2, SHANK1, SHANK2, SHC2, SHC3, SHF, SHH, SHISA6, SHISA9, SHISAL1, SHLD2, SHOX2, SIAH3, SIDT1, SIMC1, SLC12A1, SLC12A5, SLC12A8, SLC16A10, SLC16A14, SLC16A7, SLC17A6, SLC1A1, SLC1A4, SLC1A6, SLC22A14, SLC22A17, SLC24A3, SLC25A12, SLC25A21, SLC25A22, SLC25A4, SLC25A41, SLC25A42, SLC26A11, SLC26A8, SLC27A2, SLC27A6, SLC29A4, SLC2A13, SLC2A6, SLC30A10, SLC30A3, SLC32A1, SLC35F1, SLC35F4, SLC35G2, SLC37A1, SLC38A1, SLC38A6, SLC38A7, SLC39A10, SLC41A2, SLC41A3, SLC43A2, SLC44A5, SLC45A4, SLC4A10, SLC4A3, SLC5A8, SLC60A1, SLC6A15, SLC6A17, SLC6A7, SLC7A14, SLC7A6, SLC7A8, SLC8A1, SLC8A2, SLC8A3, SLC9A1, SLC9A5, SLC9B2, SLCO5A1, SLF1, SLIT1, SLIT2, SLIT3, SLITRK3, SLITRK5, SLITRK6, SMARCD3, SMIM17, SMIM8, SMPD3, SMPD4, SMYD2, SMYD3, SNAP25, SNAP47, SNAP91, SNCAIP, SNCB, SNCG, SNPH, SNRPN, SNTG1, SNTG2, SNURF, SNX10, SNX31, SNX32, SORBS2, SORCS1, SORCS3, SOX11, SPAG1, SPAG16, SPATA20, SPATA6L, SPATA7, SPEF2, SPEG, SPHKAP, SPIRE2, SPMIP5, SPMIP6, SPOCK2, SPRYD3, SPTAN1, SPTB, SPTBN2, SPTBN4, SPTSSB, SRC, SRD5A1, SRRM3, SRRM4, SRSF12, SS18L1, SSTR2, ST6GAL2, ST6GALNAC5, ST7, ST8SIA1, ST8SIA2, ST8SIA3, ST8SIA5, ST8SIA6, STAC, STAC2, STAMBPL1, STAR, STAT4, STAU2, STEAP2, STIM1, STK36, STMN2, STMN3, STOX2, STRBP, STRIP2, STX1A, STX1B, STXBP1, STXBP5, STXBP5L, STYK1, SULT1A1, SULT4A1, SUMO3, SUPV3L1, SUSD1, SUSD4, SUSD5, SV2A, SV2B, SV2C, SVOP, SYBU, SYCE1, SYN2, SYN3, SYNDIG1L, SYNE1, SYNE4, SYNGAP1, SYNGR1, SYNGR3, SYNJ1, SYNPO, SYNPO2, SYNPR, SYT1, SYT10, SYT12, SYT13, SYT14, SYT16, SYT2, SYT3, SYT4, SYT5, SYT7, TAC1, TACC2, TACR1, TAF4B, TAFA1, TAFA2, TAGLN3, TARBP1, TASP1, TBC1D30, TBC1D31, TBC1D4, TBC1D9, TBKBP1, TCAF1, TCAF2, TCERG1L, TCTN2, TDRD5, TDRP, TECTA, TENM2, TENM3, TENM4, TEX15, TFAP2A, TFAP2B, TFAP2D, TFDP1, TGFBR3L, TGS1, THEM4, THRB, THSD7A, THSD7B, THY1, TIPRL, TLCD3B, TLL1, TMED8, TMEM106C, TMEM108, TMEM120B, TMEM130, TMEM132A, TMEM132B, TMEM132C, TMEM132D, TMEM132E, TMEM145, TMEM14A, TMEM150C, TMEM169, TMEM170B, TMEM178A, TMEM178B, TMEM179, TMEM191C, TMEM196, TMEM200A, TMEM200C, TMEM232, TMEM237, TMEM25, TMEM266, TMEM38A, TMEM44, TMEM59L, TMEM63B, TMEM63C, TMEM67, TMEM74B, TMEM9, TMPRSS7, TMTC1, TMX4, TNFRSF25, TNRC6A, TOM1L1, TOMM20, TOMM70, TOP6BL, TOX2, TPST1, TRAF3, TRANK1, TRAP1, TRDMT1, TRERF1, TRHDE, TRIM11, TRIM37, TRIM54, TRIM58, TRIM66, TRIM67, TRIM69, TRIM7, TRIM71, TRIM9, TRMT9B, TRNP1, TRPC1, TRPC4, TRPC7, TRPM2, TRPM3, TSEN2, TSHZ2, TSPAN13, TSPAN2, TSPOAP1, TSPYL1, TSPYL4, TSPYL5, TTC23L, TTC3, TTC39A, TTC39B, TTC39C, TTC5, TTC8, TTC9, TTC9B, TTLL1, TTLL12, TUB, TUBA4A, TUBB2A, TUBB4B, TUFT1, TUNAR, TUSC3, TVP23A, TXK, TXNDC16, UBA5, UBAP1L, UBASH3B, UBE2O, UBE2QL1, UBE2T, UBE3D, UBP1, UCHL1, ULK3, UNC13A, UNC13C, UNC5A, UNC5D, UNC79, UNC80, UPP1, UPP2, UQCRH, USH2A, USP49, VAMP1, VASH2, VAT1L, VAV3, VCL, VEPH1, VGF, VPS13A, VPS9D1, VRK1, VSNL1, VSTM2A, VSTM2L, VSTM5, VWA5A, VWA5B2, VWA8, VWC2, VWC2L, VWCE, VWDE, WDR12, WDR17, WDR19, WDR47, WDR97, WIPF3, WNK2, WNT10B, WNT3, WNT4, WSCD2, XKR4, XKR6, XKR7, XYLB, YWHAG, YWHAH, ZC2HC1A, ZC3H8, ZDBF2, ZDHHC13, ZDHHC18, ZDHHC22, ZEB1, ZFAND1, ZFHX3, ZFP64, ZFR2, ZFYVE28, ZFYVE9, ZGLP1, ZIM2, ZMAT4, ZNF133, ZNF215, ZNF233, ZNF25, ZNF250, ZNF273, ZNF334, ZNF33B, ZNF382, ZNF385B, ZNF385D, ZNF420, ZNF483, ZNF487, ZNF518B, ZNF519, ZNF540, ZNF618, ZNF675, ZNF714, ZNF774, ZNF786, ZNF804A, ZNF804B, ZNF821, ZNF831, ZNG1E, ZNG1F, ZNRF1, ZSCAN23, ZYG11B

Column: Data_Sheet_2.xlsx-Table_S7-Unnamed_4
Caption: (Ishigaki et al., 2020). The details of the two GWAS data are provided in **Supplementary Table 1**  Click here for additional data file
Genes (1822): AASS, ABAT, ABCC5, ABCC8, ABHD12B, ABHD2, ABHD6, ABI2, ABTB2, ACADL, ACAN, ACAP3, ACHE, ACSL3, ACSM5, ACTR3C, ACVR2A, ADA2, ADAM22, ADAM23, ADAMTS17, ADAMTS20, ADAMTS5, ADAMTS6, ADAMTS7, ADARB2, ADCY1, ADCY8, ADCY9, ADD2, ADD3, ADGRA1, ADGRA3, ADGRB1, ADGRB3, ADGRG1, ADGRL1, ADGRL3, ADRA1A, AFAP1, AFAP1L2, AGAP1, AGAP2, AHDC1, AJAP1, AKAP12, AKAP7, AKNA, AKR1C3, AKT3, ALCAM, ALDH1A3, ALDH1L1, ALDH1L2, ALDH5A1, ALDH7A1, ALK, AMOTL1, AMPH, AMZ1, ANGEL1, ANGPTL1, ANGPTL2, ANKAR, ANKMY2, ANKRD10, ANKRD18B, ANKRD28, ANKRD33B, ANKRD35, ANKRD50, ANKRD55, ANKRD6, ANKS1B, ANO3, ANO4, ANO5, ANO6, ANTXR1, ANTXR2, ANXA6, AOX1, AP3B2, APBA1, APBA2, APBB2, APC2, APCDD1, APOD, APOL2, APOL4, APOL6, APPL2, AQP5, AQP6, ARC, ARFGEF3, ARHGAP10, ARHGAP20, ARHGAP31, ARHGAP32, ARHGAP42, ARHGAP44, ARHGEF3, ARHGEF4, ARHGEF40, ARID5A, ARK2C, ARL2BP, ARL3, ARMC8, ARMH4, ARNT2, ARPP21, ARRDC4, ART3, ASAP1, ASAP3, ASCL1, ASIC1, ASIC2, ASIC4, ASPH, ASTN1, ASTN2, ASXL3, ATCAY, ATOH8, ATP10D, ATP13A4, ATP13A5, ATP1A1, ATP1B2, ATP2B1, ATP2B2, ATP2B4, ATP2C2, ATP5F1C, ATP6V0A4, ATP8A2, ATRNL1, ATXN10, B3GALNT1, B3GALT2, B3GAT2, B3GNT7, B4GALT6, BAALC, BABAM2, BACH2, BAMBI, BARD1, BASP1, BCAN, BCAR1, BCAS1, BCAS4, BCAT1, BCHE, BCKDHB, BCL11B, BCL6, BCL9, BCR, BDH1, BEGAIN, BEND6, BEND7, BEST3, BLM, BLVRA, BMERB1, BMP2, BMP7, BMP8B, BMPER, BMPR2, BRAF, BRINP1, BRINP2, BRINP3, BTBD17, BTBD8, BTC, BTD, BTG2, BTG3, C11orf58, C11orf96, C16orf95, C1QL1, C1QL2, C1orf185, C1orf21, C2CD4C, C2CD5, C2orf80, C3orf70, C5, C5orf15, C6orf118, C9, C9orf50, CA1, CA10, CA13, CA3, CA8, CABLES1, CABP1, CABP7, CACNA1A, CACNA1C, CACNA1D, CACNA1G, CACNA2D1, CACNA2D3, CACNB2, CACNB4, CACNG2, CACNG4, CACNG5, CACNG7, CACNG8, CADM1, CADM2, CADM3, CADPS, CALCOCO1, CALCRL, CALN1, CAMK4, CAMSAP2, CAMTA1, CAPN2, CAPN5, CAPN7, CAPRIN2, CAPS2, CASKIN1, CAV2, CAV3, CBFB, CBLB, CBR4, CC2D2A, CCDC136, CCDC146, CCDC196, CCDC200, CCDC28B, CCDC50, CCNB1IP1, CCNC, CCND1, CCND2, CCNP, CCSER1, CD101, CD302, CD81, CD82, CD96, CDC14A, CDC14B, CDC42BPA, CDC7, CDCA7L, CDH10, CDH11, CDH13, CDH18, CDH2, CDH20, CDH22, CDH3, CDHR1, CDK14, CDK8, CDKN2C, CEBPD, CECR2, CELF2, CELF5, CENPV, CEP126, CEP85L, CERS4, CERS6, CGREF1, CHAD, CHD6, CHD7, CHD9, CHDH, CHIC2, CHL1, CHN1, CHPT1, CHRD, CHRM1, CHST11, CHST14, CHST3, CHST8, CHST9, CIBAR1, CILK1, CIT, CLASP2, CLDN1, CLDN10, CLDN12, CLEC12A, CLEC2D, CLHC1, CLIP3, CLSTN1, CLVS1, CMBL, CMTM3, CMYA5, CNIH3, CNKSR3, CNMD, CNN3, CNRIP1, CNTN1, CNTN3, CNTNAP5, COBL, COG2, COL11A1, COL12A1, COL15A1, COL16A1, COL20A1, COL27A1, COL4A3, COL4A4, COL5A1, COL6A1, COL8A1, COL9A1, COL9A2, COL9A3, COTL1, COX6A2, CPE, CPEB4, CPLANE1, CPNE3, CPNE5, CPSF6, CPT1A, CRACD, CRACDL, CRB1, CREB3L1, CREM, CRIP3, CRISPLD1, CRISPLD2, CRMP1, CRPPA, CRTAC1, CSGALNACT1, CSMD1, CSMD2, CSMD3, CSNK1G3, CSPG4, CSPG5, CSRNP3, CST1, CST3, CSTF3, CSTPP1, CTIF, CTNNA2, CTNND2, CTSF, CTSK, CTSO, CTTNBP2, CWC27, CXCL12, CXXC4, CYFIP2, CYP26B1, CYP2A6, CYP2U1, CYP46A1, CYP4V2, CYP7B1, CYRIA, CYS1, DAB1, DAB2, DAP, DBI, DBX2, DCAF13, DCAKD, DCBLD2, DCC, DCHS1, DCLK2, DDAH1, DDX25, DDX60, DDX60L, DECR1, DENND1B, DENND2A, DENND2B, DENND5B, DERA, DES, DGCR2, DGKB, DGKE, DGKG, DGKH, DGKI, DHRS7, DHRS7B, DISC1, DISP1, DKK1, DLGAP1, DLGAP4, DLK2, DLL1, DLL3, DMTF1, DMXL2, DNAAF4, DNER, DNM1, DNM3, DNMBP, DOCK1, DOCK9, DOK5, DOK6, DOP1A, DPF1, DPF3, DPH6, DPP6, DPY19L2, DPY19L3, DPYSL3, DROSHA, DSCAM, DSCAML1, DSEL, DUSP1, DUSP4, DUSP6, DYNC2H1, DYNC2I1, DZIP1, DZIP1L, DZIP3, E2F5, EBF1, EBF4, ECHDC2, EEF2K, EFCAB7, EFNA2, EGFR, EHBP1, EHD3, EIF2AK2, EIF4EBP1, ELAVL1, ELAVL4, ELFN2, ELMOD1, ELN, ELP4, EMC10, EMID1, EMILIN3, EML5, EML6, EMP2, EN1, ENAH, ENHO, ENTREP2, EPB41L4A, EPB41L4B, EPB41L5, EPC2, EPHA5, EPHB1, EPN2, ERBB3, ERBB4, ERC2, ERCC6L2, ERGIC1, ERO1B, ESRRG, ETS1, ETV1, ETV5, EVI5L, EXOC3L1, EXOC6, EXOC7, EXOSC10, EXTL1, EYA1, FABP1, FABP7, FADS2, FADS3, FAM110B, FAM114A1, FAM135A, FAM13A, FAM162B, FAM171B, FAM181B, FAM184A, FAM184B, FAM3C, FAM78B, FAM89A, FAM90A1, FARP1, FARP2, FAXC, FBLN2, FBLN7, FBN3, FBXL2, FBXO16, FBXO17, FBXO31, FBXO7, FBXW8, FCGRT, FCHSD2, FER, FERMT1, FGF11, FGF12, FGF14, FGF2, FGFBP3, FGFR1, FGFR3, FHIP1A, FHOD3, FIBIN, FIGN, FKBP10, FKBP7, FLRT1, FLRT2, FLRT3, FMNL3, FMO2, FMO3, FMO5, FNDC3A, FNDC4, FNDC7, FOCAD, FOXN2, FOXP4, FRMD6, FRMPD1, FRRS1L, FRY, FSTL4, FYN, FZD3, FZD6, FZD9, G0S2, GABBR1, GABRB1, GABRB3, GAD1, GADD45A, GADD45B, GAL3ST3, GALNT10, GALNT13, GALR1, GAP43, GAS1, GCNT2, GCNT4, GCOM1, GDAP1, GDF11, GDF6, GDNF, GFRA1, GGT7, GHR, GINS3, GLB1L3, GLCCI1, GLDC, GLIPR1L1, GLIPR1L2, GLIS2, GLMN, GLRB, GLRX, GLT1D1, GLYATL2, GNA12, GNAL, GNB5, GNG12, GNG2, GNG3, GNG4, GNPDA2, GNPTAB, GOLGA8A, GOLGA8B, GOLIM4, GOLM1, GOPC, GPALPP1, GPAM, GPC1, GPC2, GPC6, GPCPD1, GPD2, GPLD1, GPM6A, GPR137B, GPR146, GPR155, GPR156, GPR158, GPR162, GPR17, GPR176, GPR180, GPR19, GPR37L1, GPR75-ASB3, GPSM2, GPX7, GRAMD1B, GRAMD1C, GRAMD2A, GRIA2, GRIA4, GRID2, GRID2IP, GRIK1, GRIK2, GRIK3, GRIK4, GRIK5, GRIN2B, GRIN2D, GRK4, GRM5, GRM7, GSAP, GSG1L, GSTA4, GSTCD, GSTM2, GSTM3, GSTM5, GSTO2, GSTT2B, GTF2F2, GUCY1A2, GYPC, H4C3, HAP1, HAS2, HDAC4, HDAC9, HDDC2, HDIP1, HECTD2, HECW1, HELZ, HERC5, HERC6, HES6, HEY1, HFM1, HIBADH, HIBCH, HIF3A, HIP1, HIP1R, HIVEP1, HIVEP2, HLA-A, HLA-C, HMGCS1, HMGN1, HMX1, HNF4G, HNMT, HNRNPK, HNRNPLL, HNRNPR, HOMER1, HOXA3, HOXB3, HPD, HRK, HS3ST1, HS6ST3, HSD17B12, HSPA4L, HTRA1, HTRA3, HTRA4, HUNK, HYDIN, ICA1, ICA1L, IDH1, IFI44, IFI6, IFT81, IGF1R, IGF2BP2, IGFBP5, IGSF21, IGSF9B, IKZF2, IL17RB, IL17RC, IL1RAP, ILDR2, INAVA, INHBA, INSC, INTS10, INTS12, IPO8, IQSEC1, IRAK1BP1, IRS1, IRX1, IRX2, IRX5, ISG15, ITGA4, ITGA8, ITGA9, ITGAV, ITGB8, ITM2C, ITPKC, ITPR2, ITPRIPL1, JAG1, JAKMIP2, JAM2, JMJD1C, JPH3, JPH4, KANK1, KANSL1L, KAT2B, KAZN, KCNA1, KCNA2, KCNAB1, KCNB1, KCND2, KCND3, KCNF1, KCNG4, KCNH2, KCNH3, KCNH8, KCNIP1, KCNIP3, KCNIP4, KCNJ11, KCNJ16, KCNJ6, KCNK10, KCNK2, KCNMA1, KCNMB2, KCNQ2, KCNS3, KCNT2, KCTD1, KCTD14, KCTD15, KCTD16, KCTD3, KCTD4, KDM1A, KHDC1, KHDRBS2, KHDRBS3, KIAA0040, KIAA1217, KIAA1549, KIAA1958, KIF13A, KIF18B, KIF19, KIF26B, KIF2A, KIF3C, KIF7, KIFAP3, KIZ, KLF12, KLF15, KLF17, KLHL1, KLHL23, KLHL25, KLHL5, KLHL7, KLRB1, KLRC1, KLRC2, KLRC3, KLRC4-KLRK1, KMT2C, KSR2, KY, KYAT3, LAMA4, LAMC1, LAMP5, LARGE1, LDHB, LDLRAD3, LEMD3, LGALSL, LGI2, LHFPL3, LHFPL4, LHFPL6, LIFR, LIMA1, LIMD1, LINGO1, LINGO3, LIPH, LKAAEAR1, LMBRD1, LMCD1, LMO3, LMO4, LMOD1, LMTK2, LNX1, LONRF1, LOXL3, LPL, LPP, LRATD1, LRATD2, LRCH3, LRFN2, LRFN5, LRMDA, LRP1, LRP12, LRP1B, LRP2BP, LRP3, LRP4, LRP6, LRRC2, LRRC37B, LRRC4, LRRC49, LRRC4C, LRRC61, LRRC7, LRRC75B, LRRFIP1, LRRK2, LRRN1, LRRN2, LRRN3, LRRTM2, LRRTM3, LRRTM4, LRTM1, LSAMP, LSM6, LTBP1, LTBP3, LUC7L3, LUZP2, LY6H, LYPD1, LYRM4, MACROD2, MACROH2A2, MAGI3, MALRD1, MAML2, MAN1A2, MANEAL, MAP1LC3B, MAP2, MAP3K1, MAP3K13, MAP3K5, MAP4K3, MAPK10, MAPK12, MAPK8, MAPT, MARCKSL1, MARK1, MASP1, MAST1, MAST4, MATN2, MATN4, MB21D2, MBD5, MBOAT2, MBTPS1, MCCC2, MCF2L2, MCTP1, MDGA1, MDGA2, ME1, ME2, ME3, MED12L, MEGF11, MEIS3, MEST, METAP1D, METTL24, METTL25, MFF, MGLL, MIB1, MICAL1, MICALL2, MIDN, MIPOL1, MKLN1, MKNK1, MKRN3, MLLT3, MMD2, MMP16, MMP17, MMP3, MN1, MNAT1, MOV10, MOXD1, MPDZ, MPPED2, MPZL1, MRO, MROH9, MRPL3, MRPL33, MRPS6, MSI1, MSMO1, MSRA, MSRB3, MT1E, MT1M, MT1X, MT3, MTA3, MTCL2, MTCL3, MTMR3, MTSS1, MTSS2, MXI1, MXRA7, MYCBP2, MYCN, MYEF2, MYH10, MYLK2, MYO10, MYO16, MYO5A, MYO5C, MYO7B, MYO9A, MYOM1, MYOT, MYRFL, MYT1, MYT1L, N4BP2, N4BP2L1, NAALAD2, NAALADL2, NACC2, NALCN, NALF1, NAPEPLD, NAV1, NAV2, NAV3, NAXE, NBEA, NCALD, NCAM1, NCAM2, NCKAP1, NCOA1, NCOA2, NCOR2, NDFIP1, NEBL, NECTIN3, NEDD4, NEDD9, NEGR1, NEK7, NELL2, NEMP2, NETO1, NETO2, NEU4, NF1, NFIA, NFIB, NFKBIA, NGF, NIM1K, NIN, NINL, NKAIN3, NKAIN4, NKD1, NLGN1, NLGN2, NMD3, NME9, NMNAT2, NMNAT3, NOL4, NOS1, NOTCH1, NOTCH2, NOVA1, NOVA2, NPAS3, NR2E1, NR3C1, NR3C2, NRCAM, NREP, NRG2, NRSN1, NRXN1, NRXN2, NSD3, NSG2, NSUN7, NT5DC3, NT5E, NTM, NTN1, NTN4, NTNG1, NTRK2, NTRK3, NUDT7, NUMBL, NUP160, NUP210, NUP42, NXPH1, OBSL1, OLFM1, OLFM2, OLIG1, OLIG2, OMG, ONECUT1, OPCML, OPTC, ORMDL1, OSBPL6, OSMR, OSTN, OTOGL, OXCT1, OXTR, P2RX7, PABPC1L, PAH, PAK5, PALLD, PAM, PARD3, PARD6G, PARP11, PARP8, PARP9, PAX3, PBX1, PCDH15, PCDH17, PCDH7, PCDH9, PCDHA1, PCDHB1, PCDHB15, PCDHB4, PCDHB7, PCDHGA1, PCMTD2, PCNX2, PCOLCE2, PCP4, PCSK2, PCSK5, PCTP, PDE4B, PDE4D, PDE4DIP, PDE6D, PDE7B, PDE8B, PDGFC, PDGFRA, PDIA6, PDK1, PDLIM3, PDLIM5, PDPN, PDXDC1, PDZD2, PDZRN4, PEAK1, PELI2, PFKM, PGAP1, PGM1, PGM3, PHACTR3, PHF14, PHF21A, PHF21B, PHLDA1, PHLDB1, PHYHIPL, PIANP, PIBF1, PID1, PIEZO1, PIGC, PIGZ, PIK3CA, PIK3R1, PINLYP, PITPNC1, PKD1, PKIA, PKNOX2, PLAAT1, PLAT, PLCB1, PLCB4, PLCE1, PLCL2, PLD5, PLEKHA2, PLEKHA6, PLEKHH2, PLIN5, PLLP, PLOD2, PLPP3, PLPP4, PLPP5, PLPPR1, PLPPR4, PLPPR5, PLSCR4, PLXNA4, PMP2, PMS1, POGLUT2, POMT1, PON1, PON3, POU3F2, POU6F2, PP2D1, PPA2, PPARGC1A, PPFIA2, PPIAL4G, PPIB, PPM1B, PPM1E, PPM1K, PPP1R12A, PPP1R14B, PPP1R14C, PPP1R9A, PPP3CA, PPP3CB, PPP3CC, PPP4R4, PRDM5, PREX2, PRICKLE1, PRICKLE2, PRKAA2, PRKACB, PRKAR1B, PRKAR2B, PRKCA, PRKD1, PRKG2, PRKN, PROM1, PRPF40B, PRRX1, PRRX2, PRSS23, PRSS48, PRTFDC1, PRTG, PSD2, PSD3, PSTPIP1, PTAR1, PTCH1, PTGFRN, PTGR3, PTMS, PTN, PTP4A3, PTPN13, PTPN14, PTPN21, PTPN4, PTPRE, PTPRG, PTPRJ, PTPRN2, PTPRT, PTPRZ1, PURG, PXDC1, PXDN, PXYLP1, PYGL, PYGO1, QPRT, R3HDM1, RAB10, RAB26, RAB27B, RAB31, RAB3C, RAB3IP, RAB5A, RAB6A, RAD18, RAD23B, RAI1, RALGPS2, RALYL, RAMP1, RAP1GAP, RAPGEF4, RAPH1, RARA, RARG, RARRES2, RASD1, RASSF4, RAVER2, RBBP6, RBFOX2, RBM43, RBMS1, RBMS3, RBP1, RCBTB1, RCN1, RCN2, RCOR2, RDH10, REDIC1, REEP1, REEP2, RELL1, REPS1, REV3L, RFLNA, RFTN2, RFX3, RFX7, RGCC, RGMB, RGS12, RGS17, RGS22, RGS7, RGS7BP, RHBDF1, RHBDL3, RHOBTB3, RHOC, RIC3, RICTOR, RIMS1, RIMS2, RIN2, RIT2, RMDN2, RMI1, RND2, RNF103-CHMP3, RNF112, RNF144A, RNF150, RNF157, RNF175, RNF180, RNF182, RNF24, ROR2, RORA, RPRD2, RPRM, RRAS2, RTKN, RTN4RL1, RTN4RL2, RUFY4, RUNX1T1, RWDD2A, RXRA, S100A16, SALL3, SAMD4A, SAMHD1, SAMTOR, SAPCD2, SARM1, SCD5, SCFD1, SCFD2, SCG2, SCG3, SCMH1, SCN1A, SCN2A, SCN3A, SCN7A, SCN8A, SCN9A, SCRG1, SCUBE2, SDC3, SDCBP2, SDK1, SEC14L6, SEC24D, SEL1L3, SELENOV, SEMA3D, SEMA3E, SEMA5A, SEMA5B, SEMA6B, SEMA6C, SENP7, SERINC5, SERPINE2, SERPING1, SETBP1, SETD5, SEZ6L, SFPQ, SFRP4, SFXN1, SGCA, SGCB, SGCD, SGCE, SGCZ, SGIP1, SGK1, SGMS1, SGO1, SH2D4A, SH3D19, SHC2, SHC3, SHD, SHF, SHISA4, SHISA7, SHISA9, SHOC1, SIM2, SIMC1, SIPA1L3, SLC12A8, SLC15A4, SLC16A10, SLC16A7, SLC18B1, SLC19A2, SLC1A1, SLC1A2, SLC22A17, SLC22A2, SLC22A3, SLC24A3, SLC25A12, SLC25A27, SLC25A40, SLC26A2, SLC29A2, SLC2A10, SLC2A13, SLC35D4, SLC35F1, SLC35F3, SLC35F5, SLC35G1, SLC36A1, SLC38A1, SLC40A1, SLC41A2, SLC43A1, SLC44A5, SLC4A10, SLC5A9, SLC6A1, SLC7A10, SLC8A1, SLC8A3, SLCO5A1, SLITRK1, SLITRK3, SLITRK5, SLITRK6, SMAD3, SMAP1, SMARCAD1, SMIM20, SMOC1, SMYD3, SNAI2, SNAP25, SNAP91, SNPH, SNTG1, SNURF, SNX22, SNX25, SNX33, SNX7, SOBP, SORBS2, SORBS3, SORCS1, SORCS3, SOX1, SOX10, SOX11, SOX13, SOX2, SOX21, SOX4, SOX5, SOX6, SOX8, SPARCL1, SPATA6, SPATA7, SPATA9, SPATS2, SPC25, SPIDR, SPOCK1, SPOCK2, SPRED1, SPRED2, SPRN, SPRY4, SPSB1, SPSB4, SPTAN1, SPTB, SPTBN4, SREBF2, SRGAP3, SRI, SRSF6, SSPN, SSTR1, SSUH2, ST3GAL6, ST6GAL2, ST7, ST8SIA1, ST8SIA3, ST8SIA5, STAB2, STAMBPL1, STAT1, STEAP2, STIM1, STK17A, STK17B, STK32A, STK32B, STK33, STON1-GTF2A1L, STX17, STXBP5L, SUB1, SULF2, SULT1A1, SULT1C4, SUSD1, SUSD4, SUSD5, SYCE1L, SYCP2, SYCP3, SYN2, SYNE1, SYNE3, SYNGR1, SYT14, SYT16, SYT17, TACC2, TAFA1, TAFA2, TAFA5, TAGLN3, TANC1, TANC2, TAOK3, TBC1D14, TBC1D19, TBC1D32, TBKBP1, TBL1XR1, TCAF1, TCAF2, TCEA3, TCF12, TCF4, TCF7L2, TEAD3, TEK, TENT5A, TET1, TEX30, TGFA, THBS2, THBS4, THEM4, THRB, THSD7A, THY1, TIAM1, TIMP3, TIMP4, TLCD1, TLDC2, TLE1, TLE2, TLL1, TM6SF2, TM7SF2, TM7SF3, TMC2, TMEM100, TMEM106B, TMEM106C, TMEM108, TMEM121, TMEM121B, TMEM131L, TMEM132B, TMEM132C, TMEM132D, TMEM154, TMEM167A, TMEM168, TMEM178B, TMEM179, TMEM196, TMEM198, TMEM200C, TMEM229B, TMEM263, TMEM38B, TMEM41A, TMEM45A, TMEM54, TMEM59L, TMEM63C, TMEM8B, TMOD1, TMOD2, TMT1A, TNFRSF11B, TNFRSF19, TNFRSF21, TNIK, TNK2, TNKS, TNR, TNRC6C, TNS2, TNS3, TOM1L1, TOX, TOX2, TP53BP1, TP53I3, TPCN2, TPM1, TPST1, TRA2A, TRAF3IP2, TRAF4, TRAK1, TRERF1, TRHDE, TRIB2, TRIM14, TRIM24, TRIM62, TRIM67, TRIM73, TRIM9, TRIO, TRMT9B, TRPC1, TRPC3, TRPC4, TRUB1, TSC22D1, TSC22D4, TSHR, TSHZ1, TSHZ3, TSPAN11, TSPAN12, TSPAN13, TSPAN18, TSPAN3, TSPOAP1, TTC16, TTC21B, TTC28, TTC3, TTC39B, TTC39C, TTC6, TTC7B, TTC8, TTC9B, TTLL6, TTPA, TUB, TUBB2B, TUSC3, TUT4, TVP23A, TXNRD3, TYRO3, UBA5, UBE2E3, UBE3A, UBE3D, UBR5, UGDH, UGGT2, UNC13A, UNC5A, UNC79, UNC80, UNK, UPF3A, UPP2, UQCRC2, USP18, USP24, USP25, USP3, USP43, USP44, USP46, USP49, UST, UTS2B, VANGL1, VAT1L, VAV2, VAX2, VCAN, VEGFA, VGLL4, VIPR2, VPS13A, VPS36, VSTM2B, VSX1, VWA5A, VWA8, VWC2, WASF1, WASF3, WDR11, WDR17, WFDC1, WIF1, WNT7B, WSCD1, WWP2, XKR4, XKR6, XRN1, XYLT1, YAF2, YEATS2, YIF1A, YPEL1, ZBTB20, ZC2HC1A, ZC3H8, ZC3HAV1, ZCCHC14, ZCCHC24, ZDBF2, ZDHHC14, ZDHHC21, ZDHHC22, ZEB1, ZFAND4, ZFHX2, ZFPM2, ZFR2, ZFYVE9, ZHX2, ZHX3, ZIM2, ZMAT3, ZMAT4, ZMIZ1, ZMYM4, ZMYND8, ZNF114, ZNF154, ZNF197, ZNF207, ZNF211, ZNF219, ZNF280D, ZNF318, ZNF343, ZNF362, ZNF365, ZNF423, ZNF438, ZNF462, ZNF469, ZNF491, ZNF496, ZNF516, ZNF521, ZNF549, ZNF577, ZNF586, ZNF608, ZNF69, ZNF704, ZNF714, ZNF730, ZNF749, ZNF793, ZNF804A, ZNF827, ZNF91, ZNF98, ZNG1E, ZSCAN23, ZSWIM5, ZSWIM6
